Source: Rummagene, which extracts columns of genes from supplementary tables. Genes are given as human symbols even where the study used another organism, and not in the table's order.

Genes (21): ALOX5, BIRC3, CD3G, CSF2RA, CXCR6, DEF6, DGKA, FCER1G, FCGR2C, FYB1, GBP2, HCLS1, HLA-DMB, IRF1, LIMD2, PLCB2, PTPN7, SH3BP1, SLA, THEMIS2, TRIM22
Column: FSB2-40-e71407-s001.pdf-5-DOCK2

Genes (37): APBB1IP, APOL1, ARL4C, BTN3A1, BTN3A2, CD5, CD84, CELF2, CXCL1, CXCR3, CYTH4, DHRS9, FCGR2A, FCRL6, FERMT3, FGR, HLA-B, HLA-F, IFI16, ITK, LAT2, MEI1, MILR1, MRC1, MSR1, NCF1, NCF4, PARP14, PLA2G7, RHBDF2, RUNX3, SIRPG, SPN, TAGAP, TMC6, TNFAIP3, WAS
Column: FSB2-40-e71407-s001.pdf-6-CARD11

Genes (38): BAZ1A, BCL3, CCL3, CD69, CD74, CD79B, DOK3, DTX3L, EBI3, FCHO1, GMFG, GPNMB, HLA-A, ICAM1, IKZF3, LY9, MDK, NFE2L3, NFKBID, PARP15, PARP8, PLEKHO1, PSTPIP2, RASSF2, RNF213, RUNX1, SDC3, SH2D1A, SIGLEC10, SLC37A2, SLFN11, STK10, STK17B, SYTL1, TAP2, UBASH3A, UBE2L6, ZNF385A
Column: FSB2-40-e71407-s001.pdf-7-FAM78A

Genes (36): ADA, AGAP2, ARHGAP4, ARID5A, ATF3, BCAS4, BTN2A2, CASP8, CCL4L2, CLIC2, CYRIB, ENAM, EOMES, EVL, GNG2, GPR183, IFNAR2, LAMP3, MLKL, MYO9B, NFKB2, P2RY13, P2RY6, PSMB10, PSMB8, RELT, RESF1, RIPOR2, RNF166, SH2D2A, TAPBP, TESPA1, TLR7, TMIGD3, TNFAIP2, TNFSF8
Column: FSB2-40-e71407-s001.pdf-8-AL365361_1

Genes (38): ABCA7, APOL2, ARRDC2, BTG2, C16orf54, CASP4, CD300LF, CYRIA, GAPT, GPR34, GRK2, HLA-E, HSPA6, IRF9, ITGB3, LAX1, LHFPL2, MFNG, MFSD2A, MYC, NLRC3, NLRP1, OASL, PIK3CD, PIK3CG, PLEKHO2, RELB, RIPK3, RRM2, RUBCNL, S100A11, SCML4, SLC16A3, SP110, TMC6, TRAF1, TRIM69, TTC39C
Column: FSB2-40-e71407-s001.pdf-9-CEACAM21

Genes (40): APOBEC3H, BATF3, CASP3, CD72, CRTAM, CYLD, DDX60L, ELF4, GPR18, HVCN1, IL10RB, IL18BP, KIF21B, KLRG1, LIMK1, LRG1, MCL1, MIDN, MSL3, MYD88, NCR3, NFAM1, NRROS, PCED1B, PPM1M, PPP1R9B, PRAM1, PRDM1, RTP4, RUFY4, ST8SIA4, THEMIS, TLDC2, TLR8, TNK2, TRANK1, UNC93B1, VNN2, ZDHHC18, ZFP36
Column: FSB2-40-e71407-s001.pdf-10-ADAM19

Genes (36): ARL6IP5, ARPC5, ARRB2, BLM, CCR4, CD180, CD19, CGAS, CYBC1, DGKQ, DPYD, DUSP6, FASLG, GRK3, HK2, ITGB7, MAFF, MS4A4E, MYO5A, NCK1, NIN, OSCAR, PML, RABGAP1L, RAP2B, REEP4, SAMD9, SIGLEC14, SIGLEC7, SLC1A4, STAT1, TBX21, TRIM21, UGCG, ZMYND15, ZNF101
Column: FSB2-40-e71407-s001.pdf-11-CXCL2

Genes (28): BCL11B, CCDC88C, CD300C, CFLAR, CYSLTR1, DUSP5, FANCA, FBXO41, IL1RN, LYAR, MAP3K14, MOB3A, MYCL, NBPF8, NECAP2, P2RY12, PHLDA2, RASSF1, RHOU, RIPK2, RNASE2, SCN1B, SH3KBP1, TRAF2, TRIM38, XBP1, ZC3HAV1, ZFP36L2
Column: FSB2-40-e71407-s001.pdf-12-CORO7

Genes (35): AEN, AKAP13, APOBEC3B, ARF6, ARPC2, ASCC3, BORA, C6orf62, CCL3L3, CCNA2, CCSAP, CD200R1, CDC45, CMTM7, COL8A2, CRACR2A, DUSP10, FSAF1, H2AX, IER2, IFNGR2, LACC1, MARS1, MGAT1, OGFR, PIWIL4, PTPN1, SHTN1, SMARCA5, SNAI3, SOWAHD, STAT5A, TLR6, TMEM268, TRABD
Column: FSB2-40-e71407-s001.pdf-13-ANXA2R

Paper: PMC12752722
